Paper: PMC8595214
Source: Rummagene, which extracts columns of genes from supplementary tables. Genes are given as human symbols even where the study used another organism, and not in the table's order.

Column: fgene-12-758725.nxml--Gene
Caption: levels between distinct subtypes of pancreatic cancer and normal control tissues, as demonstrated in **Table 1**  Significant changes in the transcriptional expression of the S100 gene family members between PAAD and pancreatic normal samples (OnCOMine database)S100A2S100A4Pancreatic adenocarcinoma vs normalPancreatic ductal adenocarcinoma vs normalPancreatic carcinoma vs normalS100A6S100A10Pancreatitis vs normalS100A11S100A13S100A14S100A16Pancreatic Ductal Adenocarcinoma vs NormalS100PPancreatic Adenocarcinoma vs NormalPancreatic Carcinoma vs Normal
Genes (9): S100A13 S100P S100A14 S100A6 S100A11 S100A10 S100A16 S100A4 S100A2
